Source: Rummagene, which extracts columns of genes from supplementary tables. Genes are given as human symbols even where the study used another organism, and not in the table's order.

Genes (9): ERBB2 FOLH1 CD7 ROBO1 MUC1 CD33 CD19 TNFRSF17 CD22
Column: 13046_2022_2327_MOESM1_ESM.xlsx-Sheet1-Unnamed_5
Caption: target antigens and clinical trial information are shown at Table 3 and Supplement Information **1**  Additional file 1

Genes (9): CD7 FOLH1 TNFRSF17 CD19 MUC1 ERBB2 ROBO1 CD22 CD274
Column: 13046_2022_Article_2327.nxml--Antigen
Caption: are ongoing. The malignancies, target antigens and clinical trial information are shown at Table **3**  Clinical trials with CAR NK cellsPSMACD19CD22MesothelinPD-L1HER2BCMAROBO1NKG2DLunknownCD7MUC1MCD33CD19/CD22

Paper: PMC8969382
